Paper: PMC4281941
Gene lists read by software from the paper's tables and supplementary files (Rummagene). Names were converted to human gene symbols, whatever the organism studied; row order is not kept.

Column: NIHMS560248-supplement-5.xlsx-Sheet1-Supp_Table_4
Caption: their transcription, among which 10 TFs have expression levels positively correlated with their expression (**Supplementary Table 4**)  Supplementary Table 4. Transcription factors that are predicted to regulate the expression of the miR-93/miR-25/miR-106b clusterCorrelations between expression of candidate transcription factors and expression of the miR-93/miR-25/miR-106b cluster and its host gene MCM7 in 245 NSCLC patient specimens were assessed by Pearson correlation. Shown are the correlation coefficients (r) and p values
Genes (10): CREB1 ELF1 TP63 MAF SREBF1 NFATC1 KLF12 MYC NFE2L2 ETS1

Column: nihms560248.nxml--Gene
Caption: (15, 17–19, 28–36), in a panel of 245 lung tumor specimens. As shown in **Table 2**  mRNA levels of DAB2 and FUS1 — but not other miR-93 targets — are significantly inversely correlated with miR-93 expression levels in lung tumor specimensCorrelations between miR-93 levels and those of previously identified miR-93 target genes were assessed in lung tumor specimens by Pearson correlation. Shown are the correlation coefficients (r) and p valuesDAB2FUS1ZBTB4TP53INP1SMAD7BCL2L11E2F1VEGFAITGB8LATS2SP7F3IL-8AICDACDKN1APTEN
Genes (14): BCL2L11 AICDA ZBTB4 SP7 TP53INP1 LATS2 VEGFA E2F1 DAB2 PTEN SMAD7 ITGB8 CDKN1A F3
